Paper: PMC10987549 (part 3 of 13)
Gene lists read by software from the paper's tables and supplementary files (Rummagene). Names were converted to human gene symbols, whatever the organism studied; row order is not kept.

Column: 41467_2024_46540_MOESM7_ESM.xlsx-DC2-gene
Genes (274): SDCBP NSUN6 VIM CD37 IL17RA GLRX ZNF331 PLBD1 ETV3 NLRP3 NACA KLF10 LMNA CTSS SLC38A2 PAK1 SRGN DDIT3 PMAIP1 ZNF296 ISG20L2 FOSB ARL5B CLEC5A AOAH SQSTM1 SLC25A36 CFL1 CDC42EP3 CD14 RASSF4 ACTG1 CCL4 ALCAM IL1B HLA-DMA PPP1R15A TENT5A SPI1 CD163 ZFP36L1 F13A1 GSN MMP9 TGFBR2 PTGS2 DDX3X CD83 PDCD4 CSNK2B IFI30 TPM3 IL1R2 NAF1 CACUL1 GTF2B VSIR EPS8 PLD3 PLAUR IER3 PECAM1 CYBA TIPARP ATP1B1 MAP2K3 KLF4 CNPY3 LIPA MMP12 TLK1 CCL3 TRMT1 RBBP8 DUSP2 FCGR2A TOB2 EEF1A1 MAP1LC3B TSPAN4 CCL17 ID3 CD59 OAZ2 IRF8 ITGA5 SH3BGRL3 KDM6B GK SH3BP5 ANKRD37 MTSS1 FRMD4B DEPTOR HLA-DRB5 HDAC9 ZFP36L2 LHPP MYL12B CXCL8 ST6GAL1 CCL4L2 NFKBIZ PILRA AKR1B1 C5AR1 SUB1 VPS37B ZC3H12A CD1A CSRNP1 ASAH1 CITED2 SLAMF8 PHACTR1 MCTP1 GNG5 CHD1 RNF130 KLF2 CRTAP TRIM38 P2RY14 RNASET2 PID1 NBPF26 PPIA MSR1 S100A11 FCER1A ACTB TMEM123 CFP MEF2C SELENOK PDGFB COX6A1 VSIG4 TMEM97 TLR2 ANKRD12 MYL6 SLC3A2 CMTM3 FCN1 IL13RA1 SLC2A3 LGALS1 RBM3 LDHA TXN NCOA7 SF3A2 HLA-DRA STX11 HLA-DOA SNX29 B4GALT1 GNS IFNGR1 ANXA2 BTG2 CCND2 EGR1 JMJD6 BIRC3 INSIG1 PAPSS2 TRPC6 CARD16 PLEK ANAPC2 ATF3 USP3 SERF2 TOR3A MAP3K8 CD55 EIF5 MIF PNN RILPL2 TNFAIP2 RASGEF1B FCGRT ICAM1 PABPC4 WSB1 NR4A3 LRPAP1 AKAP9 PPP1R10 CCR7 HCAR3 HLA-DQA1 CKS2 AIF1 PLD4 CCR5 GLIPR1 TPR LYN PKN2 TSPYL2 CCL3L1 ADAM28 CRIP1 AVPI1 RTN1 CBX5 LPCAT2 HLA-DPA1 CST7 REL SERTAD2 ZNF503 NR4A2 HLA-DQB2 TNFAIP3 HSPH1 PTGER3 AP1S2 ARL4A NCF1 CD302 FYB1 S100A10 VEGFA TAGAP TYMP FKBP1A CXCL3 DOK2 ARHGAP24 UQCC5 STK38 UVRAG GIMAP4 DNAJA1 PKM FCGR2B CLDN1 GOLGB1 SERTAD1 BCL2A1 SORL1 CX3CR1 POU2F2 RCSD1 PPIF HLA-DRB1 PSIP1 TTC19 LRIF1 GLA CLEC2B DPYD GAPDH RACK1 S100A6 CD63 EMP2 GFRA2 DPEP2 GEM BAG3 C4orf33 HMGB2 NFKBID CPVL HLA-DPB1 NCF4 NKRF GADD45B

Column: 41467_2024_46540_MOESM7_ESM.xlsx-DC2-gene_1
Genes (837): SPINT2 NDUFA6 PRELID1 MRPL20 CAPZA2 SLC43A3 FAM174C MCUR1 RNASE6 WDR1 ETS2 H2AJ ATP5PF STMP1 TMEM160 BIRC3 ATP6V0B MCTP1 PTPN1 CKLF CAPG UQCRH PTGES2 ATXN1 CD40 ENY2 RNF181 ANXA11 SH3BP5 DNAJC1 RASGEF1B RAB4A AFG3L2 GLUD1 HIGD1A CLIC1 CALM1 ATP5PB ACAP2 PSMC6 DHRS9 COX4I1 CTSZ LIMS1 MANF SRSF4 CXCL2 STK17B HMGN1 PDLIM7 NUDT3 NFATC2 CAST ATP5MC1 BCL3 ARMC10 HMGA1 KLF4 TPI1 TPM3 PDE4B CD53 TMEM123 AP1S2 SELENOF PNP ARPC5 ARL5A ATP5F1D WDR83OS TNFAIP3 PPFIBP1 SEC11A COX7A2 H4C3 ARL6IP5 ATF3 CD59 ARL6IP4 ATP6V0C BRK1 RAC1 CYBA SCP2 MICOS13 CD1E CLEC10A HLA-B BLVRB GPR137B RNF130 PLK3 CUTA ATP5MF HSP90AB1 AKIRIN2 ATP5PO MGST3 TUBB MRTO4 RTN4 TAMALIN MRC1 TYROBP KDM6B VPS29 PITHD1 MKKS PTGES3 EIF3F ZC3H12A FNBP4 C11orf58 EHD4 HGSNAT REEP5 DCTPP1 FAM32A GAS6 NAPRT ARF5 GNAS TTC9C COXFA4L3 MRPL47 NUTF2 UVRAG SNRPD1 IRF8 NDUFS8 TOMM5 RAB31 FPR3 LAPTM4A SELENOT CD1B SOD1 DUSP1 MYH9 NUDT14 PTPRO PSMB6 SFT2D1 ATF5 ANXA1 SEC61G CFP DUSP5 SEC61B TAF10 S100B IFNGR2 SELENOW GLRX CYSTM1 ALOX15 BSG SLBP CHCHD10 SQSTM1 ATP6V1F MRPL41 NFKBIA POLR2K NDFIP1 SDC2 FCER1G ATOX1 DAD1 TSC22D3 LSM5 FLNA MXD1 ITM2B ATP5MJ HMOX1 JTB PSMB2 FCER1A RAP1B MZT2B SPCS1 CD36 OTULINL DPH3 LDHA FCHSD2 NOP53 SPIB S100A11 SNX3 GADD45B CLASP2 ATG3 MRPL55 TXNIP SLC7A11 EIF5A RANBP1 FTL TRAF1 CALM2 PAPSS2 FOS LITAF SNX6 CDC42EP3 CAPZA1 CFL1 PNRC1 IL1RN RCSD1 SRRM1 PIM3 ARHGAP18 SRSF9 ACADVL RGS1 HSPH1 IL17RA TRAM1 ARF4 EFHD2 PSMC1 IRF1 MAN2B1 JUND CD52 CCL22 GNB2 UFM1 UQCR10 PSMB3 UXT NIN FLT3 DBI PSMD4 PRXL2C PKM CD55 MEF2C GPR183 TMSB10 HSP90B1 ACTB NME4 MAP1LC3B IL6ST ABHD12 PSMB4 GNG11 BZW1 BRD2 POLR2J HLA-DQA2 TOMM40 UBE2N DPP7 HINT1 MTCH1 SLC25A24 NDUFB8 MAP3K8 TMEM167A RTF2 ALDOA UBE2A SYNGR2 AHNAK COXFA4 PPIA PPP1R15B U2SURP RGCC RBM3 PDCD2 ATP6V1D PFN1 SLC25A39 CD47 PRKCD FBP1 TFG TUBA1B FCGRT SGK1 EMP3 YWHAZ CLEC7A MDH1 RELB ITSN2 MYDGF PSMA6 SEPTIN7 MPST PPT1 TCEA3 IFI30 UBB DIPK2A POMP JUNB RBX1 SARNP ATP5MG NFE2L2 SERP1 ARL6IP1 TIMM17A SOCS3 S100A6 RNMT GNG5 COPE HNRNPAB ATP2B1 SUMO1 SERTAD2 PHPT1 CYTH1 PTMS OSTF1 CRTAP MSRA CDC42 CCND3 MDH2 SF3B5 ATP5MC2 NR4A3 LGALS3 PHLDA2 ACTR3 PPM1G DAZAP2 CDK2AP2 HSPD1 CFD SRP9 BTG3 CCDC50 GPR132 TOMM6 SAP18 NSMAF VPS4A ATP1B1 S100A10 GLIPR2 PRMT9 ITPA SH3BGRL3 AFF4 RHOA KDELR2 CD302 CD9 NAMPT ATP5MC3 PLBD1 DUSP10 COX8A JPT1 SF3B6 NDUFA13 GADD45GIP1 UBE2D1 HLA-DQB2 S100A4 EIF6 HEBP1 ACAA1 SUPT4H1 ORMDL2 COTL1 TRAPPC5 SNX10 PICALM SMARCB1 ARPC4 SOAT1 PRDX3 PFDN2 PPIB UBA52 DHRSX SPPL2A DSC2 FOSB NT5C HCFC1R1 GPR157 LAPTM5 LRRFIP1 MYL12A C1QBP NDUFB9 PWP1 RNASET2 UPP1 LAMTOR4 SSU72 AHSA1 SLC16A3 ATP1B3 TPM1 PIN1 ERH SBSN SUMO2 MFSD12 PSIP1 FCGR2B TMEM273 GRB2 ANTKMT B4GALT1 GALM XBP1 PLAUR MRPS6 NFKBIZ EGR1 SLC25A3 PXDC1 PSMB1 NDUFAF8 CHLSN CSTB CHCHD2 FRMD4B MAP7D1 DEK EIF4A1 IGFBP7 DGUOK EIF2AK4 ASAP1 RAC2 VSIG4 CTSH STX11 HSPE1 MMP24OS RHOC DBNDD2 C15orf61 MCUB COX6A1 ACTG1 MORF4L1 MZT2A ADAR NAAA MYL6 COX6B1 VAMP8 OAZ1 DNAJC7 RNASE1 RHOB ZPR1 H3-3B RUFY4 FAR1 ARHGAP24 CRELD2 LYN RNF24 CALHM6 SMCHD1 NINJ1 TUBA1C ANXA2 VAMP3 TMBIM6 SURF1 GABARAP PDIA3 IGSF6 PNPLA2 PDIA6 CCNI CMTM7 SLAMF9 HAGH NDUFA7 B3GNT2 ICAM1 LAMTOR5 MAOA BTG1 LTBR PSMC3 ARHGAP4 CLDN1 PDCD10 PRCP MRPL27 SPI1 LRMDA SDHD HSPA1A UCP2 CMTM3 CIAO2B PGK1 SERPING1 IL10RA GOLT1B SF3A1 ADRM1 PTGER3 AP2M1 GTF2A2 CYTIP TXNDC17 QPCT CREB5 MAP1S TIFAB SLC2A3 GUK1 YBX1 CENPX ZNF331 CLEC4A ZFP36 HMG20B CSRNP1 RELT SPCS3 PPP2CA CD1A AKR7A2 IL1B NDUFB4 ATP1A1 SEMA4A MCL1 MS4A6A DDX5 CD69 NDRG2 UBE2L3 EIF4A3 TNIP2 RAB5IF FNIP2 CD83 BCL2A1 MAP3K13 ETV6 FHL3 DUSP2 ALDH2 CTSB CCDC85B CREG1 AP2S1 ANP32B SNX9 CHRAC1 TBCA HSF1 TNFAIP2 TXN SPCS2 PPP1R15A TRAPPC2L ZNG1A TMED2 BCAP31 NLRP3 CACYBP ARL5B EIF3K NR4A2 TAX1BP1 PALLD CAMK1 DYNLL1 TUBB6 MARCKSL1 ZFP36L1 LACTB HSPA1B LDLRAD4 PARVB UQCRFS1 BID NDUFC2 KIF2A SPAG9 PSMA1 JAK1 PSMA4 PSMA7 PCBP2 RAB11FIP1 EPN1 IDH2 SERF2 PDCL3 DYNLT1 RBM8A RNF187 RTN1 ZNF580 PGLS BLVRA FKBP1A TMEM50A FAAP20 SCARB1 PSMC2 POLR2A HLA-DRB5 RNF115 HMGB1 ARFGAP3 CACUL1 PRR13 ETFA GAPDH SRP14 CCR6 C11orf98 MRPL51 REL ATP5F1C CD14 NFKBID BLOC1S1 OSTC CCT4 LIPA ATP6V0E1 LRRFIP2 LSM6 CSNK2B SLC27A3 CYB5R3 BHLHE40 YWHAH GNPTG ANXA4 NPC2 MTCH2 EIF4E TIGAR CCL17 SNRPG DESI2 IL13RA1 BTG2 STIP1 BAG1 TXNRD1 SUB1 NRP1 PLCG2 SH3KBP1 ARRB2 COX6C RAN BLOC1S2 LGALS1 GSTP1 ANPEP RNF145 LSM3 SELENOP CBX3 CEBPD RNF149 ZDHHC24 RNH1 CTNNBIP1 PSENEN ESD CD63 MAP2K3 PFKP PSMD6 MBP GRINA IRF4 SRGN METTL9 RNF13 FAM50A HOOK2 POLD4 MYL12B LMNA DRC9 NEDD8 SDHC PSMB5 KLF6 FTH1 ELOVL1 RNASEK COX7B GSTO1 APOC2 HCLS1 TGFBI TMEM59 ARHGAP31 TGFBR2 EGLN3 TNFRSF1B PSMA2 CST3 APP AGPAT2 IER3 IL1RAP RBM17 RAB13 TRAPPC1 POLR2B RIPK2 NOP10 GADD45G C12orf75 NDUFV2 TPRA1 BLTP2 POLE4 ANAPC11 HINT2 NOPCHAP1 RAB32 EEF2 EVL SSR4 CIB1 TOR3A NENF MIF PTGS2 PSMD7 FUOM ZYX H2AZ1 ETV3 CST7 KLF3 TIPARP GNG10 GDI2 C1orf54 RBPJ SERPINB9 HSPB1 PYURF BANF1 ATP6V1G1 GTF3C6 PPIF FILIP1L PLTP MMP12 HSPA5 NICOL1 CLTB ZNF511 JAK2 NR4A1 PRDX1 GTF3A ZFP36L2 CYC1 BCL7B B2M DOK1 NDUFA11 MICOS10 ELAVL1 TUBA1A FDX1 SLA TMED9 PAXX RASSF5 ARPC1B TMED10 INTS3 TXNL4A HERC2 PSMA3 CD4 IL6R TALDO1 INSIG1 UBL5 KDELR1 SKP1 CD58 STUB1 DDT TAX1BP3 HSBP1 PIM2 JUN KRAS HLA-C NCOR1 AKIRIN1 TOB2 COX5A ARPC3 SRRM2 RASAL2 CAP1 NIPSNAP2 PID1 SARAF NDUFS5 KTN1 SLC4A7 PER1 CAVIN3 ENO1 FRG1 DNASE1L3 HEXB ELOC HSP90AA1 TMSB4X ISCU H2AZ2

Column: 41467_2024_46540_MOESM7_ESM.xlsx-DC2-gene_2
Genes (304): LAMP3 IL4I1 PCBP1 NME4 COTL1 TUBB HMG20B YWHAH BAG1 LYZ JTB KLF4 TGFBR2 PLEKHO1 BLTP2 HLA-DQA2 SIRPA PNRC1 SERPINB1 MTCH1 FKBP8 GRB2 FAM174C MMP24OS GAS6 MYL6 SOCS3 PSMA6 CDC42 CRTAP CSRNP1 CFP HSPA1A ANXA11 LRRK1 PKM ACAA1 HNRNPA2B1 SNX10 CSTB PDXK LAPTM4A CD53 EPN1 KCNK6 CMTM3 ACTB CYC1 RAB31 TRIR RNF145 ACTG1 HSPH1 TMEM160 TGFB1 ARF4 COXFA4L3 MCUR1 CLIC1 ZFP36 MPG PNPLA2 CEBPB SURF1 ITM2B S100A11 DUSP1 PTGES3 FAM50A HLA-DQA1 FOSB C1QBP BZW1 C1orf162 UFM1 H2AZ2 PFN1 MLEC JUN ST14 TCEA3 CEBPD PARVB TMEM50A LMNA CSTA PYCARD SRSF9 QSOX1 PPIB CD59 NICOL1 TPM3 PCBP2 TAF10 GLUL NDUFAF8 MAP2K3 RAC1 NENF IFI30 RBM3 S100A4 DPP7 NPM1 MZT2B HMGN1 DBNDD2 ZNF580 ASAP1 RAP1B PGLS CAP1 CALR TLE5 JUND HOMER2 ARL5A FTH1 LAPTM5 TACSTD2 SEPTIN7 MZT2A EGR1 DSC3 ARL6IP1 DAZAP2 IL7R CST7 SLC27A3 EFHD2 RNF166 GABARAPL2 HSPA1B IFNGR2 CD58 SOCS1 CMTM7 HSPA5 EIF4E SERP1 RGCC ZNG1A UQCRFS1 CTSZ NFKBIA LDHA TSC22D3 HSP90B1 RBM17 LGALS1 JUNB TNFAIP3 LRRFIP1 GAPDH KTN1 NOP53 LGALS3 JPT1 ADAM15 PTMS F13A1 GADD45GIP1 PPM1G SEC61B NT5C NDFIP1 ADIPOR1 HSPE1 IDH2 SPINT2 XBP1 SRRM2 PTGES2 ACAP2 EMP3 RAB4A CD9 ATP6V1F ARPC5 ANTKMT DBI VSIR GNAI2 PLK3 ICAM1 MRPL41 S100A10 HLA-DRB1 PSMA2 ENTPD1 CCL22 PRXL2C RAB5IF STIP1 SNX3 PAXX ATP6AP1 TMED10 H2AZ1 GNB2 COX5A C1QB RANBP1 EIF2AK4 FPR1 NFE2L2 CST3 TUBA1C GSTK1 MGST3 EIF4A3 ARL5B NFATC2 DUSP2 RAB32 ARHGAP10 ARF5 ALOX15 CTNNBIP1 GUK1 RNASET2 HGSNAT KDM6B S100A6 NUCLEOLIN TRAPPC5 HLA-DRB5 PPP1R15B ANXA1 NFKBID PPM1M BCL3 STUB1 ZYX SKP1 TAMALIN PIM3 SYNGR2 CAMK1 BTG2 CHCHD10 RELB DAD1 AP1S2 ALCAM HAGH ELOVL1 ATP6V0E1 PEA15 ARL6IP4 CANX PRDX1 PTTG1IP PTPN18 MARCKSL1 PRELID1 FAAP20 CCDC85B WDFY4 DEK CLTB ARL6IP5 HSP90AA1 ABHD12 RNF130 ZFP36L2 ARPC4 NR4A1 GNAS LCP1 INSIG1 PRKCD APBB1IP GNPTG MSRA IL1RN CD63 HSP90AB1 CREG1 ACTR3 YWHAZ ATP5F1D MPST FGD2 ANP32B SUB1 PDCD2 NFKBIZ CLEC5A MCL1 AKR7A2 NAAA TPI1 PPP1R14A MORF4L1 GLUD1 NAPRT F11R AGPAT2 MTDH ARMC10 CALHM6 YBX1

Column: 41467_2024_46540_MOESM7_ESM.xlsx-DC2-gene_3
Genes (366): VSIR CFL1 PGLS GLRX SPINT2 TPM1 ATP5MC2 NOPCHAP1 REL BLOC1S1 RNASE6 CCDC80 SERF2 KDELR2 GTF2A2 LAMTOR4 ATP5MC3 LIMD2 GMFG ATP5PF ARHGAP10 ATP6V1F C1QB LAPTM4A QPRT CST3 S100B RAB3A BTG3 ABL2 TYROBP NR4A3 RGS1 ARPC1B TTC9C TUBA1B IL1B COXFA4 CTNNAL1 FPR1 NDRG2 S100A11 SEC61B LGALS3 MDH1 FOS PFN1 EEF2 ARPC5 BCL2A1 PEA15 CD63 NDUFS7 EIF4A3 NPC2 PDLIM4 TIFAB H2AJ IRF8 SH3BGRL NRP1 HLA-B CD83 SERTAD1 TIPARP JAK2 DNAJC15 CD55 CAPG COX4I1 MRPL20 H3-3B EGR2 F13A1 NDUFA6 ATP5F1D CD226 ERH UQCRH LRRFIP2 SBSN MCUB ALDH2 TMSB10 LMNA MAP1S HIGD1A ITM2B JAK1 BLNK SLC27A3 CSTA CD40 CD1C GGT5 LIPA SRP14 QPCT SUB1 CD1A AP2M1 AHNAK ALOX15 RAB7A BANF1 PSMA7 CD53 FEZ2 ISOC2 GSTO1 COX6B1 PLBD1 UBB CSTB FOSB ITGAM DYNLL1 PID1 SLC4A7 FGD2 FTH1 FCER1A EIF3K ATF3 COX7B CLEC4A CARD9 NINJ1 REEP5 BATF3 APBB1IP PPIA CALCRL CALML3 PFKP HLA-DRB5 FUOM APOC2 ZFP36L1 NDUFB8 CIAO2A SGK1 UQCR10 MFSD12 ATP5MJ ARL6IP1 ACP5 SPINT1 CD80 P2RY13 GSTP1 PPP1R14A MYL12B CTTNBP2 ANXA1 PLEKHA5 RNASEK DDT U2AF1L4 IFI30 HMGN1 ATP5PO TAX1BP3 DAPP1 SEC61G SDC2 SLC43A3 TXNDC17 ALCAM HSP90AA1 UCP2 FTL CD1B ALDOA NDUFB4 HSPD1 ANPEP MARCKSL1 VAMP8 HIGD2A LDHA SPPL2A BSG NDUFA2 MARCHF1 CD59 PRDX1 ATP6V0B LITAF SFT2D1 RAC1 BLVRB RNH1 PTPN1 HSPB1 IL7R PPIF RAB13 COX5B PSMB3 FNIP2 CBX3 HSPE1 SLA NDUFA13 DOK2 LAMTOR5 LAMP3 LAMTOR1 PHPT1 LYZ CCNI MICOS10 STMP1 GADD45GIP1 NFKBIA CLEC10A CALML5 ATP6V1G1 GADD45G COX5A SLC2A3 PKIB LGALS1 HLA-DQB1 DGUOK PDE4B NDUFC2 DNASE1L3 CBFB ACTG1 GLIPR2 CLEC5A SEC11A TBC1D4 TXNIP SLAMF9 DUSP4 MYH9 FKBP1A RASAL2 C1orf162 CYBA PSMB1 GNG10 CAPZA2 PSMB4 RASGEF1B CALM1 PPM1G PSMA6 CD36 ATP5MG B3GNT5 ENY2 SPAG9 MAN2B1 SERPINB9 TMSB4X EIF5A CREBL2 EIF6 ATP5F1C TBCA TPI1 CALM2 NDUFS8 NR4A1 BCAP31 SH3BGRL3 DUSP10 VCAN SPIB GPR183 AP2S1 NFE2L2 RNASE1 TRAF1 HMOX1 CD52 FBP1 ETV3 FCGR2B VPS29 NFKBIZ PFDN2 C1orf54 CD1E TOMM6 MXD1 ETS2 POLE4 CITED2 EVL NEDD8 MMP12 RHOA SSBP1 PDIA3 NICOL1 LAMTOR2 TAMALIN APP CSNK2B FURIN SOAT1 TMEM59 ARHGAP18 SERPINB1 INSIG1 ELOC MAP1LC3B MIF PTPRE GPR157 COX8A MYL6 DAD1 DRAP1 MYL12A MAP3K8 SPRR1B ZFP36 CCL17 RELB PRELID1 INTS3 BRK1 POMP C18orf32 SOD1 PICALM COX6A1 SAP18 GRINA CKLF HSBP1 ATP6V0E1 NAIP CIB1 PYCARD BLOC1S6 ALOX5 UBE2N CORO1B LIMS1 DECR1 SELENOH RAN SPCS1 SDHD OAZ1 NCF2 TACSTD2 RAMP1 RGS10 SPI1 FILIP1L NDUFV2 EMP3 ATP5MC1 NR4A2 RBX1 ANP32B IGSF6 CDK2AP2

Column: 41467_2024_46540_MOESM7_ESM.xlsx-DC3-gene
Genes (116): ID2 TNFAIP3 SERTAD1 CYTH4 ARL5B DUSP2 NR4A2 S100B PPP1R10 CSRNP1 NEU1 DNAJA1 GPR107 CXCL8 NR4A1 CCL4L2 GNL1 CFAP298 ATP1B1 TNF DNAJB1 SOX4 F8 GLA TRAF1 SLC2A3 HSPA1A DNASE1L3 PTGER4 HSPA4 SRGN NFKBID BAG3 COXFA4L3 EHD4 CCND1 TOR3A PPP1R15A ZFAND2A REL BCL2A1 HERPUD1 GPR183 SELENOK HSPH1 ETV3 PLEK CRIP1 CDC42EP3 DDIT3 ANKRD37 EGR3 APOBEC3A G0S2 TNFAIP2 HSP90AA1 SPIB IL1R2 TSPYL2 HLA-DPA1 RASGEF1B IRAK2 DNAJB9 MAP2K3 ICAM1 ZC3H12A EEF1B2 LMNA AVPI1 DAPK1 TOB2 NAMPT PMAIP1 HLA-DRB5 CD40 BTLA SLC3A2 CXCR4 HSP90AB1 PKIB MESD GCSH NR4A3 IDO1 PLAUR HSPD1 DNAJB6 FOXB1 PADI2 MGAT1 INSIG1 HSPA1B BHLHE40 ZFAND5 SLC25A33 CCL4 JMJD6 EIF5 PPIF GADD45B PDGFB CKS2 IL10RA BIRC3 NAF1 RAPGEF1 LBH NINJ1 CD83 MAFF S100A11 NAB2 GUSB NFKBIA UPP1 NLRP3

Column: 41467_2024_46540_MOESM7_ESM.xlsx-DC3-gene_1
Genes (632): CD99 ZNF511 GNPTG CORO7 FLOT1 MRPS24 DYNLL1 NOL7 RASSF5 ACAA1 B4GALT1 MRPL41 PSMD3 GABARAPL2 MZT2A CTSZ TMEM50A GUK1 SNX10 MSRA PYURF SLBP TXNL4A CD302 MAP1LC3B TUBB2A CHCHD10 UBE2F CFL1 H3-3B TTC39C FNBP4 MYL12B SRRM2 NEK6 UBE2J1 TGFBI CHMP1B HLA-C LRRFIP1 COX6A1 SQSTM1 RAB11FIP1 NDUFB11 EGLN3 RNF149 TRAF1 CD53 ARRDC1 PLEC PAK3 MICOS10 PKIB PON2 LRRK1 SMAP1 ATP2B1 SMDT1 NENF ICAM1 KCNK6 EGR1 SUMO2 NDEL1 HMGN1 CALHM6 LDHA FPGS MYL12A BAG1 AGPAT2 COXFA4 TAMALIN SDHA TXNIP NFATC2 MARCKSL1 CBR3 MYL6 TMSB4X EIF3F NDUFC2 COX6B1 INSIG1 AFG3L2 NAPRT SPAG9 PFKFB3 RGCC CFD PFDN5 DNAJC1 CREG1 HMG20B EIF4EBP1 ATP5PF ATP6AP1 DUSP23 RASGEF1B CDKN1A TRIR NAAA ZNF296 JUN MTDH NDFIP1 NSD3 DCXR IFI30 VPS29 TMSB10 ABCA6 HM13 CEBPD UBE2D2 CSTB CD48 IFI16 ATP1B3 BNIP2 HSF1 EHD4 PRKDC SRSF9 TSC22D3 PIGZ FOS ZNF524 CYRIB RABAC1 SURF1 MYADM MGST3 CRTAP CD83 STK10 MRPL11 MAFF UBE2I GSTM1 REX1BD PIM2 ARPC3 ITSN2 EIF5A ASAP1 JUNB EEF2 FILIP1L MBP SLC25A33 YWHAZ PPP1R15A ISCU ATP5MC2 REEP3 ARHGAP31 AHNAK NIPSNAP2 SKP1 SPINT1 THEM4 UBE2B GRINA TPM4 CAPZB BLOC1S1 JAK2 CTNNBIP1 SDF2L1 TAP1 HNRNPLL CPNE3 GCSH FSCN1 BBLN VPS4A ATP5MC3 GYPC DUSP1 PNPLA2 ARL6IP4 MIF SEPTIN9 PDCD6 LIMD2 CDC42EP3 REL H4C3 LAGE3 PPP1R2 DUSP4 UQCRFS1 PEA15 ARHGAP4 CYB5R3 ZFP36L2 PTK2 NMB EIF2AK4 PGLS CMTM3 DENND1B STUB1 RALGAPA1 H2AZ2 TMEM179B APP TUFM TRAPPC5 MCL1 ARPC5L CALM3 NCOR1 HSP90AB1 CLTA YBX1 PIK3R5 ACTB LGALS1 SLC25A24 CD47 VAMP8 DBI PPIF SNX3 KDELR2 UNC119 CST7 LGMN NICOL1 TBCA LSM14A MXD1 RAB31 DAZAP2 GRSF1 MRPS15 ATP6V1G1 GADD45GIP1 SRSF4 CYP2S1 MRPS34 CRELD2 ANXA11 PSMD8 IER3 MTMR14 BAG3 CSRNP1 HEXB BIN1 CIMAP1B MAP2K3 CALM1 PDIA6 RNASET2 IER2 NDUFS3 VPS51 ZPR1 SLC25A1 RAC1 NR4A3 LRRFIP2 ACTR3 UROS SF1 RGS19 NAA10 UVRAG GCA RHOC ACAP2 PNMA1 GAS6 CCDC85B ZFP36L1 S100A11 CAPN2 LTB ARPC5 THBD MPG UNC93B1 ATP6V0E1 CD69 CHLSN S100A4 ALDH2 C1QBP COMMD7 MAP3K8 H2AZ1 JUND EIF3E SLC25A25 PARVB ADAM15 TMEM183A DEK CST3 COX4I1 METTL26 SARAF DESI2 ADIPOR1 FKBP8 HINT1 DNPH1 ZYX SRP14 NDUFS6 TRPC4AP ARPC2 IGFBP7 P4HB ABHD14B ODC1 DDX17 VAC14 RGS2 HEBP1 FAAP20 CALR HLA-DQA1 C1orf54 POMP EIF5 PDLIM2 ILF3 OTULINL TMEM134 ADI1 PLBD2 BTG2 SH3BGRL3 TMED4 CYTH1 PCBP2 BHLHE40 VDAC1 VIM NME2 FDX1 C22orf39 ITM2B HLA-DQA2 RCN2 TMED3 LSM6 PTGES2 PIM3 LMNA UQCRC1 PPIA OAZ1 GPR137B CTSH PYCARD UBA52 CD55 RAB7A SLC25A11 MANF VMA21 HAGH ATF3 NDUFA11 RPN1 NME4 SSU72 GLUD1 JAK1 SORBS3 VSIR HLA-DRA SH3BP1 ATP1A1 TAF10 CYC1 ZFP36 NDUFA13 GPR157 JKAMP NDUFAB1 CAST WDR83OS GINM1 PAF1 PSMB8 GSTP1 CEBPG IDH2 PITHD1 TACSTD2 CLIC1 ALKBH7 TMEM14A ABRACL TMEM147 RAB5IF HNRNPAB HLA-DMA MLEC PDCD2 ARL6IP1 TOMM40 SERF2 CMTM7 CLTB FAM174C S100B CAMK1D RALY HLA-DRB5 UBE2J2 PLK3 RHOG PDIA3 RGS1 RNASEK CLEC4A CDKN2D COX5A IDO1 INPP5F LTBR DCTN2 EMP3 DBNDD2 COX5B PDE4B SMS GPR183 AREG ZC3H12A PLBD1 PPM1G FLT3 IFNGR2 NFE2L2 SLC2A3 GUSB MFF SERP1 RAN GTF3A ZNF580 PPP1CC ATP5MG MCUR1 A1BG PPM1J MCUB PRR13 WASF2 TSPO TIPARP CRIP1 FOSB TOMM6 UBE2D1 MACROH2A1 PDIA4 FTL SEC61B CXCL16 SEC11A GPX4 MAN2B1 RGS10 NDUFAF8 TCEA3 CIB1 ACADVL ATP6V0C FLNA AKR7A2 SLC66A3 TMEM160 ATP6V1F NOP53 MTCH1 SOCS3 PTMS PTPRC HECTD1 GABARAP PPDPF BRD2 EBPL HMGB1 OXSR1 FTH1 NDUFB10 XBP1 PPA1 BID KLF6 TXN UPF2 SELL NR4A2 STOML2 HERPUD1 FNBP1 B2M COTL1 YWHAB HLA-DRB1 RAB32 NAXE TNFAIP3 SUB1 ADAM19 UBXN1 R3HDM4 CCND1 FAM50A IL10RA NT5C PPY SGK1 KRAS HINT2 SYAP1 CALM2 KLF4 COX7A2 NFKBIZ SBSN YWHAQ SRSF2 STK17B MYDGF JTB TOB2 TPM3 ARL5A SLC25A39 ANP32B ADAM8 IMP4 SNRNP70 RAB4A KTN1 SIVA1 NFKBID AP1S2 LAMTOR5 EPN1 SPG21 DPP7 DNAJB1 MICAL1 RELB PEBP1 S100A6 KDM6B FAU FLOT2 ADISSP GRB2 RANBP1 MPST SPINT2 RAB24 ARF5 PSME1 SYNGR2 HLA-B HMGA1 DUSP2 GNB2 PAK2 PDLIM1 POLDIP2 EMD TRAP1 PAXX FCGRT PTMA EIF3K VCP RBM17 PPM1M PFN1 HOOK3 IRF1 EIF4A3 NR4A1 PGAM1 CCND3 TRABD PRDX1 NFKBIA IL6R MRPL12 TSPAN3 GNA15 RHOF RIN3 ABHD12 TYMP PHB2 RAB11A GADD45B FCER1G MAP3K13 TRIM44 AURKAIP1 ARL6IP5 COMTD1 SCARB1 CD1A HNRNPU RRAGA ELAVL1 PTGER3 SNX9 SMARCB1 MMP24OS VOPP1 PSMA6 ERH RHEB ATP5F1D PRELID1 SUMO3 TCEA1 MZT2B

Column: 41467_2024_46540_MOESM7_ESM.xlsx-DC3-gene_2
Genes (203): SLC25A1 CTNNBIP1 AKR7A2 TAF10 YWHAH PDCD2 COX5A RNASET2 PTMS KCNK6 BBLN CPNE3 SUMO3 ARF5 VASP C1QBP ZNG1A SOCS3 LIMD2 HLA-DRB1 KLF4 HSP90AA1 CCDC85B MPG FAM50A TRIR TSC22D3 TMEM160 PIM3 SNX3 CALM3 SORBS3 PPDPF DDT IDH2 LRRFIP1 NAPRT PPP1CA FAAP20 RAB4A SSU72 SLC27A3 R3HDM4 CITED2 MRPS34 NAAA HLA-DQA1 SPI1 ZYX TBCB RAC1 CALM1 MTCH1 MZT2B MRPL41 GNB2 HEBP1 UQCRFS1 CYBA IGFBP7 GSTM1 ATP6V0C NDUFAB1 HLA-C CDK2AP2 CST3 CYC1 MLEC ANXA11 KHDRBS1 HLA-DRB5 ITM2B RAMP1 PLK3 CD99 MARCKSL1 UBXN1 AGPAT2 CRIP2 FTH1 CHCHD10 EBPL UNC93B1 SCARB1 GNG5 CTSZ LITAF PGLS UNC119 DUSP2 BIN1 FDX1 HSP90AB1 JUNB GPR137B GNAS CRELD2 JTB CRIP1 PRELID1 EIF3F NOP53 ANXA2 STUB1 RAB5IF MCL1 TCEA3 CD69 MPST CEBPD ANP32B DUSP23 ASAP1 SQSTM1 MCUB ARL6IP4 FAM174C BTG1 PCBP1 TSPO HMGN1 NDUFS6 ALKBH7 GAS6 NME2 CAMK1D H2AZ2 SYNGR2 GTF3A TPM3 RANBP1 SERP1 TACSTD2 SOCS1 LMNA NDUFAF8 NDUFB10 MAP3K8 HNRNPA2B1 GRINA NICOL1 CLTB RGS10 ADAM15 HAGH DPP7 YWHAZ HSPA1B COMTD1 PFN1 TRAPPC5 HNRNPAB NENF SLC66A3 MZT2A VAC14 UQCRC1 YBX1 RAB31 DENND1B NT5C PTGES2 PAXX RGCC VIM PYCARD MTDH AP1S2 GUK1 ZFP36L2 FSCN1 GADD45GIP1 PSAP RAB32 NFKBIA NME4 COTL1 LCP1 MACROH2A1 IFNGR2 KDELR2 BAG1 DUSP1 CHLSN NUCLEOLIN HLA-DQA2 NDFIP1 PNMA1 PDLIM1 COX5B ATP5F1D SRSF9 NUDT16 ADISSP TYMP TTC39C RNPEP HSP90B1 FKBP8 EIF2AK4 POLDIP2 CD300C PPM1J

Column: 41467_2024_46540_MOESM7_ESM.xlsx-DC3-gene_3
Genes (191): HLA-B UQCRQ SH3BGRL3 DDX5 CFL1 NDUFA11 MYL12A FAM162A SOD1 MICOS10 ANXA2 TBCA ATF3 CD52 ARL6IP5 SUMO2 C1QB GTF2A2 PNRC1 EPC1 FOSB COXFA4 COX6A1 SGK1 H2AZ1 CKLF KRTCAP2 SLC2A3 SLC27A3 NFKBIA CLEC4A ATP5F1C JUNB VPS29 AHNAK COX14 RBM17 SPCS1 CLEC10A NDUFC2 NDUFA2 OAZ1 EMP3 ARPC5 RNH1 ARLN SEC61G RBX1 PFN1 CHURC1 MIIP RAMP1 SBSN PHPT1 UQCR10 HLA-DPB1 SNRPG CD59 ATP6V1F CYBA PRR13 LTB ATP6V0E1 HLA-DQA2 TMEM50B ARL6IP1 CALML5 PFDN5 CD83 NR4A1 S100B TYROBP SERF2 POLD4 OST4 DYNLRB1 NDUFA13 TOMM6 C19orf53 GLRX GPSM3 RNASEK MGST3 SAP18 CSNK2B CRIP2 SEC11A CD300C CAPG ACTB COX6C MARCHF1 B2M MAN2B1 TRAPPC1 PSMB8 MAP3K13 ANXA5 FTH1 RSRP1 GPR171 IFITM2 CD55 SEC61B CD1A PSMB9 RAB32 CALR PPY ERH LCP1 NR4A2 AIF1 CST3 SSR4 SPI1 CALM2 KLF6 ATP6V1G1 TXN EID1 ATP5MG NUDT16 H3-3B S100A6 HINT1 CSTB SF3B5 NUCKS1 HLA-DQB1 POMP CST7 TMSB4X DNAJB1 TPM4 ZFP36L1 LST1 RGS1 AP2S1 BAX C1orf162 ZFP36 NFKBIZ PRKAR2B PDIA3 FCER1G BLVRB TMSB10 STMP1 DDX17 PPIA C11orf98 PSAP FTL FOS LGALS1 BASP1 SERPINF1 LAMTOR2 S100A11 EEF2 COX8A ATP5MC3 LAG3 PPP1R15A UQCRH RAB11FIP1 GSTP1 SNRPA CITED2 CIB1 BLOC1S1 SUB1 PSMA6 PRDX1 CD63 IFI16 TMEM14A EIF5A CALML3 HSPA1B MRPL18 VAMP8 CLIC1 HSPA1A SSBP1 HLA-DMA LSM6 HLA-DRB5 RHOG C1QC

Column: 41467_2024_46540_MOESM7_ESM.xlsx-DC4-gene
Genes (77): RTL5 TNFRSF25 PDGFB CCL4L2 SH3BP5L UTP25 ARRDC2 FPR3 ANKRD37 YPEL1 NSUN4 RNF166 IFIT5 ASCC1 TOR3A RASGRP3 CD163 ZGRF1 TRIM31 MCTP1 ZNF124 FCGR2B OSM HAMP SHISA4 SPIB P2RX7 CLEC5A RUMY1 RPTOR CCR1 ZNF232 CSF1R LILRB2 B4GALT7 LRCH1 CZIB SORL1 SLC29A3 CDHR2 IL18R1 ITGAX NOD2 ZFPM1 CNGA1 KCNMA1 TLR1 MSR1 PRPF39 GLUD1 MS4A6A CXCL11 ZNF503 DHRS4 CCL3L1 HIVEP3 RRP1B SUSD6 GPD1 DDX47 CCL3 SCIMP UBP1 DNAJB12 CYTH4 GEM TNFSF8 SUSD1 RFWD3 CXCL10 PLAT FCN1 PMEPA1 CCL4 MTHFD1L C1orf162 NLRP1

Column: 41467_2024_46540_MOESM7_ESM.xlsx-DC4-gene_1
Genes (354): MRPL41 CD55 METTL9 METTL26 IFNGR2 TNFRSF1B CYB5A EMP3 NCOR1 TPM4 PRDX1 EBI3 MCL1 NR4A2 DSC2 ATP5MC2 TYROBP PEA15 EFHD2 RSRP1 UQCRFS1 CFL1 SF3B6 SLC25A25 ZFP36L2 ATF3 EHD4 SOD1 BANF1 MAN2B1 HLA-C YBX1 IL13RA1 IFI30 GUK1 LIPA KLF4 GNB2 PSME2 DAP NFKBIZ JUN TFG PTPN1 PPP1R15A MIIP PRELID1 ZYX GRB2 NFE2L2 MYDGF PNRC1 LRRFIP2 MRPS21 RAPH1 CTNNBIP1 LRRFIP1 COX6B1 PYURF USP48 PSMA2 MZT2A NICOL1 TXN PFDN5 CD83 PLBD1 DPP7 ARL6IP5 H3-3B LGALS3 VIM PPIA CCL17 HLA-B ATP1B3 AKIRIN1 COMTD1 SPRR1B SOCS1 RGS1 ATP5MG RNASEK NFKBID EIF4A3 TBC1D8 FOSB LMNA HSF1 CHCHD10 HIGD1A GFER ARHGAP10 SRRM2 HMGN1 NT5C ANKRD10 LYZ DBI CALR IER3 BHLHE40 BTG3 TMSB4X MGST3 FNTA C1QBP KTN1 DUSP2 CST3 EEF2 NR4A1 KIF2A AP1S2 UBE2D1 H2AZ1 IRF1 IGFBP7 CAPG TAF10 JAK1 P4HB TMEM176A ZNF296 SNRPG NOP10 LGALS1 SBSN ACAP2 CFLAR SNX9 CREG1 ARL6IP4 ALDH2 ZFP36 SUB1 KLF3 CRTAP MARCKS DAZAP2 VPS29 ETV6 IL6ST MPST FAM50A NDUFA11 HSP90AB1 SEC61G NAAA EIF3F ATP5F1D LITAF RARRES2 SLAMF1 FOS MAP1LC3B HLA-DRB5 MAP3K8 FTH1 PPP2CA COX6A1 H2AZ2 RAC1 GTF2E2 LYN PHPT1 PABPC1 TMEM50A COX7A2 PAK2 MCUR1 TBCA PIM3 GNPTG NME4 DYNLL1 ATP6V1G1 RNF115 TNFAIP3 UBC GPR137B COX5A TRAFD1 CD59 COTL1 COX8A UCP2 PIM1 RNH1 TSPAN13 GPR157 NDFIP1 VOPP1 MYL12A CALML5 NUB1 SKP1 GTF3A RNF149 HINT1 DAD1 MYL12B CTSZ GRINA CRIP2 TNFRSF11A SERPINB9 NFKBIA CTSH S100A11 HMGB1 SOCS3 SEC61B RELB PPDPF AKR7A2 YWHAH UBB ACHE ABHD12 ZDHHC24 JUNB IL10RA ATP6V0C NME2 ANP32B HMGA1 R3HDM4 CXCR4 HAGH PDIA3 DUSP4 EIF3E RAN BAG1 NEDD8 SYNGR2 CD44 SERP1 ZFAND5 ITM2B MARCKSL1 NENF MACROH2A2 GRSF1 PFKL SPPL2A COX4I1 UVRAG TSC22D3 FAU KRAS MYL6 CD86 APP ACTN1 TMSB10 ISCU LYSMD2 PSMA4 SBNO2 SRP14 DUSP1 MREG UBA52 TMEM160 ERH ADAM19 JUND ELOB MRPS34 PGLS OAZ1 SLC25A39 SRGN SPAG9 ATP1A1 FILIP1L EIF6 GADD45GIP1 PSIP1 JAK2 FLT3 PDCD1LG2 CYC1 EIF5A PAM16 RAB5IF SELENOW FCHSD2 ARPC5 SURF1 ATP6V0E1 SEC11A POLR2K NCCRP1 ANAPC11 PFN1 RAB4A PTMS TRAPPC5 ADPGK B2M SSU72 MZT2B PPM1G POMP NDUFAF8 IDH2 LAMP3 SF3B2 ANXA11 SERF2 ARF5 TYMP CSRNP1 KDELR2 ELAVL1 FSCN1 FAAP20 SQSTM1 PCBP2 PAXX UBE2E2 N4BP2L2 DNAJB1 ZFP36L1 GLIPR2 CLTB CALM2 SUMO2 SAP18 PPP1R15B PTGES2 UBE2B IDS TAMALIN RBM17 TAGLN2 CCDC85B CDC42 PITHD1 CCL22 POLR2L DEK EGR1 MMP24OS MICU2 KLF6 ARLN ACADVL PDCD2 MTCH1 SHARPIN

Column: 41467_2024_46540_MOESM7_ESM.xlsx-DC4-gene_2
Genes (105): TVP23A ARHGAP10 RHOB ARL6IP4 ABHD12 H3-3A PACS1 RAC1 TAF10 HLA-DRB5 ARF5 COX5A DBNDD2 S100A4 UQCRFS1 GNB2 JAK1 NENF HINT2 JUND DNAJC15 ANXA1 SYNGR2 GAPDH HMG20B PTMS NME3 ETV6 PIM3 BATF3 GADD45A SRSF9 TNFRSF11A SNN ELAVL1 SERP1 JUNB IRF1 NCCRP1 ZYX IL13RA1 MAP4K4 COTL1 CYC1 GRAMD1A RELB SLC27A3 BIRC3 WDFY4 BTG1 STUB1 PLAAT3 MGLL NFKBID DUSP5 BCL3 ITM2B GRSF1 YBX1 BAX ANKRD33B TBC1D8 PFN1 SOCS1 TRAPPC5 DUSP1 PPP1R14A CHCHD10 IFNGR2 CCL18 TXNIP FSCN1 PTGES2 GPR137B BASP1 VAC14 VOPP1 FAM50A MAFF APOC1 TRIR CTSZ GRINA RAMP1 RAB5IF ZFAND5 H2AZ2 CFP GPR157 FNBP1 GPX4 MMP24OS ALOX15 SOCS3 NFKBIA CCL17 ATP5F1D ZNF296 MRPL41 FTH1 SIAH2 HLA-DPB1 PNRC1 EIF1 MARCKSL1

Column: 41467_2024_46540_MOESM7_ESM.xlsx-DC4-gene_3
Genes (168): SKP1 LIPA N4BP2L2 ATF3 PSMA4 EIF3F CFLAR DNASE1L3 IL10RA SPRR1B HMGN1 TREML1 GADD45A PLAAT3 NFKBIA ARLN LAMTOR2 EIF5A FOS POMP RSRP1 H2BC12 COX5A PNRC1 WDFY4 SBSN RAMP1 SRP14 PLBD1 SFT2D1 EBI3 SERPINB9 PGLS MYL6 CCL17 B2M BHLHE40 UCP2 DSC2 BASP1 PFDN5 CALML3 ATP2B1 COA1 PPM1G CD59 LGALS3 TYROBP CIAO2A SELENOW MRPS21 ALDH2 IDS AHNAK LGALS1 ITM2B SAP18 GRB2 ALOX15 CTSH PABPC1 SF3B6 ZFP36L1 PTPN1 CD1A GLIPR2 CD86 DNAJB6 MYH9 DNAJC15 NDUFS5 SRGN EIF1 FTL GNG5 LITAF PPP1R14A NDUFA11 PSMB9 MAP4K4 LMNA BRK1 CXCL9 IDH2 MIA ATP6V1G1 ELOB GRAMD1A JUNB OAZ1 TXN S100A11 KDELR2 LAMP3 YPEL5 TBCA ATOX1 BLVRA IFNGR1 LRRFIP2 TMSB10 PSME2 CYBA PPP1R15A CST3 TUBA1C ATP5F1D TMSB4X DYNLRB1 MARCKS CALM2 CELF2 POLR2L MGLL PDCD1LG2 MPST DNAJB1 CFL1 CAPG PDIA3 LYZ HSPA1B RNASEK PFN1 UBC CD44 NDUFC2 ENO3 KLF6 SUMO2 IFI6 PSMA2 CD274 ATP6V0E1 MTHFD2 ZFP36 SUB1 H2AZ1 TUBB2B ERH UBB MAP3K13 PEA15 BATF3 UVRAG APP GUK1 CCL22 SLAMF1 HLA-C HIGD1A IL32 NDUFA13 BANF1 FTH1 RARRES2 EEF2 RBM17 PPCDC SEC61B COX6A1 HSPA1A JUN SERF2 CALML5 SERP1 CD55 TUBB6

Column: 41467_2024_46540_MOESM7_ESM.xlsx-DCpro-gene
Genes (11): MSR1 ARHGAP21 CDC6 TMEM161B PGR MPZL3 CD163 UCK1 ZNF597 SORD ZNF468

Column: 41467_2024_46540_MOESM7_ESM.xlsx-DCpro-gene_1
Genes (200): METTL26 EIF4A3 FOS THEM4 TMSB10 NME2 MBP MYDGF DUSP1 EIF3F DUSP23 MYL6 ANP32B MZT2A EBPL PLBD1 HSF1 SNX3 CLTB NCOR1 RAB5IF RAC1 AGPAT2 ATP5MC2 LRRFIP1 NOL7 YBX1 PRR13 CKLF PSIP1 SUB1 OAZ1 SLBP CRTAP NT5C SRRM2 GTF3A TACSTD2 HLA-DRA CALR CD83 ANXA11 NFKBIA IDH2 PPIF TYMS RNASEK CALHM6 EIF5A CCND3 MARCKSL1 SDF2L1 HLA-DRB5 ZFP36L2 ITM2B RANBP1 ACTB GNPTG CTNNBIP1 FCER1G PPM1G MCUB ZFP36 SMAP1 FTH1 MAP3K8 EMD COMTD1 NR4A1 GUK1 METTL9 CYB5R3 MRPL41 COTL1 MCUR1 SMARCB1 FDX1 MZT2B C1QBP COX5A CHCHD10 GADD45GIP1 HINT1 CFD NSD3 CFL1 CALM1 HMGA1 CIB1 LGALS1 PPDPF HMGN1 H4C3 PTMS DAZAP2 ARL5A RGCC PDCD2 HLA-C DNAJC1 RBM17 TTC39C H2AZ2 FAU HMGB1 MPST HEBP1 BBLN SH3BGRL3 SRSF9 AP1S2 YWHAB NME4 DEK CAST COX6A1 CDC42EP3 NENF S100A11 H3C2 ZYX EIF2AK4 SURF1 ARF5 POLDIP2 AKR7A2 PIM3 RCN2 HLA-B ALDH2 PFDN5 KLF4 LAGE3 ERH BAG1 NICOL1 RAB32 NUDT8 SERP1 B2M TSPAN3 NDFIP1 PFN1 EMP3 SEC61B TMSB4X CD55 CD47 PGLS SUMO2 RRAGA VIM JUNB PRELID1 IGFBP7 PYURF FOSB ARPC5 SQSTM1 ARL6IP4 CRELD2 ATP1A1 TMEM160 UQCRFS1 GCSH MAP2K3 RAB4A TRAPPC5 RAB11FIP1 NAAA MAP1LC3B DESI2 ATP5F1D PFKL NDUFA11 CCDC85B CYC1 H3-3B UBA52 MCL1 LMNA KDELR2 DPP7 P4HB PDIA3 GRB2 CST3 GNB2 DUSP2 FAAP20 RNPEP ADAM15 SAC3D1 H2AZ1 MRPS34 NDUFAF8 ELAVL1 DBNDD2 DYNLL1 ATF3

Column: 41467_2024_46540_MOESM7_ESM.xlsx-DCpro-gene_2
Genes (149): PPP4C PDCD2 TXN NDUFB10 PRELID1 HLA-DQB1 PPIF PDLIM2 ANP32B CDK2AP2 RNASET2 PXMP2 CST3 MRPL41 KDELR2 SNX3 PLCD1 ANTKMT ZNF580 COX5A CYYR1 GLRX5 NDUFAF8 ETV6 COMTD1 BASP1 FKBP8 DCXR HLA-A MRPS34 HEBP1 PARVG S100A4 GAS6 COTL1 YWHAH GNB2 IFNGR2 MLEC NENF MAP1LC3B MACROH2A1 PTMS CTNNBIP1 C1QBP NICOL1 CRIP2 RAB4A IDH2 FMNL1 KLF4 BAG1 PIM3 VAC14 TAP1 BATF3 RGCC NME4 RCN2 ATP5F1D PGLS CAMTA1 RAB32 TRIR NME2 SDF2L1 CCDC85B HTT DUSP2 GSTM1 FTH1 ORAI1 RNPEP LGMN RAB31 LMNA HAGH PCBP1 HLA-DRB5 BID FAAP20 E2F4 DENND1B CYBA ANXA11 GUK1 DUSP1 AKR7A2 TXNL4A LAGE3 CYC1 MIF PFN1 IGFBP7 KCNK6 ANXA2 HSP90AB1 ARL5A TMEM160 NAAA GADD45GIP1 GLUD1 CHCHD10 MZT2B AP1S2 SRSF9 CHLSN FCER1A H1-10 ARF5 CRIP1 FAM174C ADAM15 METTL26 RMI2 PPM1M HLA-DRB1 NFKBIA CTSZ EFHD2 R3HDM4 TRAPPC5 JUND GTF3A ZYX BCL7C MARCKSL1 RANBP1 ROGDI MZT2A SURF1 H2AZ2 STUB1 PSMB9 UBE2S CLTB HLA-DPB1 YBX1 CPVL NT5C WDFY4 ADISSP GNAS RAC1 AGPAT2 PPDPF UQCRFS1 LIMD2 ARF6

Column: 41467_2024_46540_MOESM7_ESM.xlsx-DCpro-gene_3
Genes (39): ACTG1 CYBA COXFA4 B2M TYMS CFL1 ALOX15 COX4I1 LGALS1 ERAP2 NDUFS4 AIP TMSB4X TMEM14A ANXA2 C1orf162 CPVL CALML5 PDIA3 SUB1 ITM2B ALDH2 HLA-DPB1 TXN TBCA HLA-DRB5 DGUOK SH3BGRL3 KRTCAP2 MYL6 RPP21 COTL1 CKS2 PSMB9 TMSB10 CALM2 HLA-DQB1 PPIA CST3

Column: 41467_2024_46540_MOESM7_ESM.xlsx-MP-gene
Genes (248): WASF2 HSP90AA1 XBP1 DDAH2 RTF2 LRIF1 ITGB2 ATXN7L3B ALOX5AP LGALS1 PTGS2 IRF1 FXYD5 DRAM1 MEPCE GEM NCF4 PLEK ARL4D DDX18 TXNIP IVNS1ABP HLA-E LYN H1-0 CCDC80 RASGEF1B STX16 EIF1AX DCK NBPF26 RBBP8 GADD45B HLA-DRB1 S100A10 LYPD3 HLA-DRB5 NR4A3 BAG3 DNAJB1 IL10RA GPSM3 CD302 IL32 CCDC170 NDRG2 SLC25A19 CMTM3 SH2B3 G3BP2 DNAJA1 DSG1 SBSN CNPY3 PDE4B LGMN PDGFB NUCLEOLIN TNFAIP3 KLHDC2 PAPSS2 PER1 ATRN FOXO3 CALML5 DDIT4 SPRR1B FTH1 BCL2A1 RASSF4 ATP1B1 HDAC9 ADAM28 ETV3 MIF4GD TNFRSF1B CIRBP HSPH1 SERPINB4 TIMP1 CCL18 FCER1A ZRSR2 POLR2A UBXN1 RHOC NLRP3 OS9 ARHGAP5 SMDT1 TLN1 ZYX KDM6B APOD WDR36 RAMP1 ATF4 CD14 VPS37B FTL WSB1 SF3B2 ZNF503 DSC3 TMEM37 CDKN2AIP PPP1R15A GIMAP4 IFI27 PIK3IP1 IER3 NFKBID FUS EPS8 CKS2 PLD3 P4HA1 NFKBIZ SELENOP ANXA5 VMO1 ALCAM BRD2 LCP1 ATP5F1E CXCL16 TENT5A MTSS1 CCL13 LUC7L2 GTF2B HEXIM1 GYPC VSIR CCND2 S100A11 LY6E RILPL2 LYVE1 SESN1 CSF1R CXCL3 ELMO1 DOK2 RACK1 AP2A2 NR3C1 FAU HSPA1A SYNE1 TRIM8 IRF8 KLF7 ARHGAP6 DEPTOR HSP90AB1 EGFL7 RBM33 MITF REL IGFBP5 HNRNPA2B1 HSPB1 TXN ID2 CRIP1 FRMD4B SERTAD1 GAS7 ANAPC15 AFF3 IFRD1 LSP1 CCL4L2 SPTBN1 POU2F2 CTSZ BCL6 TOMM7 CCL3L1 DDX3Y ATP6V0A1 HSPD1 MTAP SERF2 TAGAP FCHSD2 PSAP SGK1 PTPN1 CCDC85B GK ICAM1 SNRNP200 KMT2E ALAS1 CD163 INSIG1 ARL4C NR4A1 LMNA DDX3X CNTLN HPGDS PFKFB3 RBM22 PDE4DIP BIRC3 MARF1 EIF4H CCL3 EID1 TIMM10 PNRC2 CXCL8 DNAJB4 HSPA1B BCAT1 F13A1 TRA2A TOB2 LTBP2 PPP1R10 CTSC PID1 CASP1 MRPL43 CCL4 ST3GAL1 ARF1 CD83 NACA MEF2C EIF5 SRGAP3 CCL14 DDIT3 CXCL1 IL1B KLF10 VEGFA ZFX FKBP5 CXCL12 TNF PTGER4 DHRS4 ATP9B
